Paper: PMC7770158 (part 2 of 2)
Gene lists read by software from the paper's tables and supplementary files (Rummagene). Names were converted to human gene symbols, whatever the organism studied; row order is not kept.

Column: Table_2.xlsx-Feuil1-Unnamed_60
Caption: cycling cells ( Figure 1B ). DEGs detected in each cluster are provided in **Supplementary Table 2**  Click here for additional data file
Genes (299): ABRACL, ACP5, ACTB, ADIPOR2, AGR2, AHNAK, AIF1, ANKRD12, ANXA4, ANXA5, AOAH, AP1S2, APOE, APRT, AQP1, ARHGDIB, ARL14EP, ARPC1B, ATP2B1, ATP5PF, ATP6AP1, ATP6V0E1, ATP6V1F, B2M, BATF3, BAZ1A, BLVRB, BPI, BRD2, C1QA, C1QB, C5AR1, CACYBP, CALM1, CAPG, CAPZA2, CAST, CAT, CCL5, CCNI, CD163, CD36, CD48, CD63, CD83, CD86, CD9, CD99, CFD, CHMP2A, CIAO2A, CISH, CLCA1, CLDN18, CLEC12A, CLIC1, CLU, CNBP, CORO1A, COX17, COX4I1, COXFA4L3, CPPED1, CREG1, CREM, CRIP1, CSF2RB, CST3, CST6, CTNNAL1, CTNNB1, CTSA, CTSC, CTSD, CTSS, CYBA, CYBB, CYRIB, DAB2, DAPK1, DBI, DCTN3, DDOST, DHRS4, DHRS7, DIAPH1, DNASE2, DOK2, DPYSL2, DRAM2, DSTN, DUSP6, EEF1A1, EIF1, EIF3K, EIF3M, EIF4H, EML4, EMP3, EPB41, FAM204A, FAM3D, FBXO6, FCER1G, FGL2, FLOT1, FOLR2, FTH1, FUCA1, FXYD3, FXYD5, GALNT1, GGH, GGTA1, GLIPR1, GLIPR2, GLRX, GMFG, GNAI2, GNB1, GNG2, GOLGA7, GPNMB, GPX1, GPX2, GRB2, GSN, GTF3A, GUSB, HEXB, HMGB1, HMGB2, HMGN2, HMOX1, HNRNPUL1, HPCAL1, HPRT1, HSPB8, IFI30, IFNGR1, IL10, IL18, IQGAP1, IRF4, JPT1, KMT2E, KRT10, KRT19, LAMTOR2, LAMTOR4, LAPTM5, LCP1, LGALS1, LGALS3, LIPA, LMNA, LMO7, LRP1, LRPAP1, LSP1, LYZ, M6PR, MACF1, MAN1A1, MAN2A1, MAPRE1, MGLL, MGST1, MMD, MMP14, MRPL21, MSN, MTPN, MYCBP2, MYD88, MYH9, NAPSA, NCOR1, NDFIP1, NDUFA8, NDUFB10, NDUFB2, NIBAN1, NME1, NOP53, NUCB2, OAZ1, OAZ3, OSTF1, PABPC1, PDXK, PEPD, PERP, PFN1, PGLS, PHACTR2, PIM1, PLA2G10, PLCB3, PLEKHO1, PNISR, PNP, PPIB, PPP1R15B, PPP1R18, PRELID1, PRRC2C, PSMA7, PSMB1, PSMB8, PSMB9, PSME2, PSTPIP2, PTPRC, PYURF, RAP1A, RBMS1, RGS10, RGS18, RGS19, RNASEK, RNF130, RPL12, RPL36AL, RPS12, RPS18, RPS2, RPS24, RPS27A, S100A11, S100A13, S100A16, S100A4, SARAF, SAT1, SCGB1A1, SCPEP1, SDF2L1, SEC11C, SEC14L4, SELENOT, SELENOW, SERBP1, SERPINB10, SFTPD, SKI, SLC20A1, SMC6, SMPDL3A, SNX10, SNX3, SPI1, STARD3NL, STAT1, STK4, STOM, SUMO2, SYK, TACC1, TANK, TBC1D9, TBCB, TCF7L2, TFF1, TFF3, TGFBR1, TLE3, TLN1, TMEM147, TMEM183A, TMT1A, TNFSF13, TNFSF13B, TPI1, TPPP, TRAM1, TRAPPC5, TREM1, TSC22D3, TSPAN8, TSTD1, TUBA1B, TXNDC12, TXNIP, TYROBP, UBL3, UQCC2, USF2, VASP, VIM, VPS26A, VPS28, WDR83OS, WFDC2, YIF1B, YWHAB, ZCRB1, ZFP36, ZFP36L2

Column: Table_2.xlsx-Feuil1-Unnamed_65
Caption: cycling cells ( Figure 1B ). DEGs detected in each cluster are provided in **Supplementary Table 2**  Click here for additional data file
Genes (285): ABCC4, ACAA2, ACP5, ACTB, AIF1, ALCAM, ANKRD12, ANO6, ANXA2, AP1S2, AP2S1, APOE, APRT, ARPC1A, ARPC1B, ATOX1, ATP2B1, ATP5MC1, ATP6AP1, ATP6V0E1, B2M, BATF3, BAZ1A, BLVRB, BPI, C1QA, C1QB, C5AR1, CALM1, CAPG, CASP6, CAT, CCL5, CD163, CD36, CD47, CD48, CD83, CD86, CD9, CD99, CFD, CISH, CLEC12A, CLU, CMA1, CORO1A, COX7A2L, COXFA4L3, CPA3, CPPED1, CREM, CRIP1, CSF2RB, CST3, CTNNAL1, CTNNB1, CTSA, CTSB, CTSC, CTSS, CYBA, CYBB, CYRIB, DAB2, DAPK1, DBI, DCTN3, DDX17, DHRS4, DHRS7, DIAPH1, DNAJC3, DNASE2, DOK2, DRAM2, DUSP6, EEF1A1, EEF1B2, EHD4, EIF3A, EIF4A1, EIF5B, ELOC, EML4, EPB41, EZR, FBXO6, FCER1A, FGL2, FLOT1, FOLR2, FSTL1, FTH1, FUCA1, GABARAPL2, GALNT1, GCSAML, GFUS, GGH, GGTA1, GLIPR1, GLO1, GLRX, GM2A, GMFG, GNAI2, GNB1, GNG2, GNG5, GPNMB, GPX1, GRB2, GTF3A, H3-3A, HEXB, HIKESHI, HIPK3, HMOX1, HNRNPUL1, HPGD, HSP90AA1, HSP90B1, IFI30, IFNGR1, IL10, IQGAP1, IRF4, JPT1, KIF5B, KIT, KTN1, LACTB2, LAPTM5, LASP1, LCP1, LGALS3, LIPA, LRP1, LRPAP1, LSP1, LTA4H, LYZ, M6PR, MAN1A1, MAN2A1, MAPK13, MAPRE1, MDH1, MGLL, MGST1, MMD, MMP14, MRPS25, MS4A2, MSN, MT1X, MYCBP2, MYH9, NCBP2, NCOR1, NDUFA8, NDUFB7, NDUFS8, NICOL1, NMI, NPC2, NUCB2, OAZ3, P4HA1, PAXX, PCBD1, PDXK, PEPD, PFN1, PGD, PGLS, PHACTR2, PLEKHO1, PNRC1, POLR2F, PPIB, PPP1CA, PRELID1, PRRC2C, PSMB6, PSMB8, PSMB9, PSME1, PSME2, PSTPIP2, PTGR1, PTMA, PTPRC, RAB2A, RAB5C, RABAC1, RALBP1, RALY, RAP1A, RASSF3, RBM47, RBMS1, RDH14, RESF1, RGS10, RGS18, RHEB, RNASEK, RNF130, RNH1, RPL15, RPL19, RPL23, RPL35, RPL35A, RPL7, RPS10, RPS16, RPS18, RPS19BP1, RPS2, RPS26, RPS27, RPS27A, RPS4X, RPS9, S100A11, S100A4, S100P, SARAF, SAT1, SCP2, SEC11C, SEC14L1, SEC61B, SEC61G, SELENOT, SERPINA1, SERPINB10, SF3B1, SLC20A1, SLC46A3, SMPDL3A, SNX10, SNX3, SOD1, SPI1, SSU72, STK4, STOM, SUCLG1, SYK, TACC1, TANK, TBC1D9, TCF7L2, TGFBR1, TLN1, TMBIM6, TMED3, TMEM128, TMEM147, TMOD3, TMSB10, TNFRSF18, TNFSF13, TPI1, TPT1, TRAPPC2L, TREM1, TSC22D1, TXNDC12, TXNL1, TYROBP, U2AF1, UBC, UBE2L6, UBXN1, VDAC1, VIM, YWHAB, YY1, ZFP36, ZFP36L2

Column: Table_2.xlsx-Feuil2-p_val
Caption: cycling cells ( Figure 1B ). DEGs detected in each cluster are provided in **Supplementary Table 2**  Click here for additional data file
Genes (378): A2M, ABHD14A, ABHD3, ABRACL, ACAA2, ACSL4, ACTB, ADAM9, ADGRF5, ADGRG6, ADIPOR2, AGO4, AIF1, AKAP13, AKR1A1, ALAS1, ALCAM, ANO6, ANXA5, AP1S2, AP2S1, APIP, APOC1, APOE, ARGLU1, ARID4B, ARPC1A, ARSB, ATF4, ATOX1, ATP2B1, ATP5MC1, ATP6AP1, ATP6V0E1, ATP6V1F, ATRX, B3GNT7, BATF3, BEX4, BLVRB, BPI, BTF3, BUB3, C19orf38, C1QA, C1QB, C1QC, C5AR1, CA13, CALHM6, CALML4, CAPZA2, CASC3, CAST, CAT, CAVIN1, CCDC88A, CCL5, CD163, CD36, CD38, CD3E, CD47, CD63, CD68, CD81, CD86, CD9, CD99, CEMIP2, CFD, CFP, CHCT1, CHID1, CHN2, CIAO2A, CLDN1, CLEC12A, CLU, CNBP, COLGALT1, CORO1A, CPPED1, CREG1, CRLF3, CSTB, CTNNAL1, CTNNB1, CTSA, CTSB, CTSC, CTSD, CTSH, CTSS, CXCR4, CYBA, CYBB, DAB2, DAPK1, DAZAP2, DBI, DDX5, DEGS1, DERA, DHRS4, DHRS7, DNASE2, DPYSL2, DRAM2, DYNLL1, EEF1A1, EEF1B2, EHD4, EIF3D, EIF3F, EIF3I, EIF4A1, EIF4A2, ELOB, EPS8, ETS1, FBXO6, FCER1G, FCGRT, FKBP11, FNIP2, FOLR2, FSTL1, FTH1, FTL, FUCA1, GABARAPL2, GALNT1, GLIPR1, GLRX, GNAI2, GNB1, GNG10, GNG2, GPD2, GPNMB, GPX1, GRB2, GSTO1, GTF3A, HEBP1, HEXB, HINT2, HMGB2, HMOX1, HNRNPH1, HNRNPK, HPCAL1, HPSE, HSD17B12, HSP90AA1, HSPB1, IDS, IL10, IL15, IL17RA, IRS2, ITGAV, JCHAIN, KMT2E, LAMP2, LAMTOR2, LCP1, LGALS1, LGALS3, LGALSL, LIMA1, LIPA, LLPH, LPCAT2, LRMDA, LRP1, LRPAP1, LSP1, LTA4H, LYZ, M6PR, MAMDC2, MAN1A1, MAPK1IP1L, MAPRE1, MARCO, MATR3, MCFD2, MGAT4B, MGST1, MITF, MMD, MMP14, MOCS2, MRC1, MSR1, MT1X, MTAP, MYCBP2, MYD88, NANS, NAXE, NDFIP1, NDUFA8, NENF, NFATC2, NFKBIA, NME1, NOP53, NPC2, NQO2, NRP2, NUBP2, NUCLEOLIN, OAS2, OAZ3, OGFRL1, OGT, P4HA1, PCBD1, PCBD2, PCK2, PDK4, PDLIM1, PDPN, PDXK, PEMT, PEPD, PFDN5, PFN1, PGLS, PHACTR2, PHPT1, PHTF2, PIGN, PIM1, PLA2G7, PLBD1, PLCB3, PLD3, PLEKHO1, PMEPA1, PNISR, PNN, PNP, PPARD, PPARG, PPIB, PPP1CC, PPP1R12A, PRELID1, PSMB8, PSME2, PSTPIP2, PTGR1, PTMA, PTPRC, PUF60, RALA, RAP1A, RBM47, RCL1, RDH16, RGS10, RGS18, RNASEK, RND3, RNF13, RNF7, RPL13, RPL13A, RPL14, RPL15, RPL17, RPL18, RPL28, RPL35A, RPL7, RPL8, RPS10, RPS15, RPS15A, RPS18, RPS21, RPS24, RPS26, RPS27, RPS27A, RPS5, RPS7, RRBP1, RSRP1, RTN3, RXRA, S100A11, S100A4, S100A6, S100P, SAT1, SCD, SCEL, SCPEP1, SDC2, SDF2L1, SEC14L1, SEC61B, SERBP1, SERPINA1, SERPINB10, SERPINB8, SF3B1, SGMS1, SKI, SLC15A2, SLC30A1, SLC31A1, SLC37A2, SLC38A2, SLC46A3, SLCO2B1, SMPDL3A, SNX10, SNX3, SP3, SPI1, SPPL2A, SPR, SRRM2, ST3GAL6, STARD3NL, STAT1, STK4, STOM, STX4, STX8, SUCLG1, SUMF1, SUSD6, TBC1D9, TCF7L2, TENT5A, TGFBR1, TGFBR2, TKT, TLE3, TLR4, TMED5, TMEM147, TMEM179B, TMEM37, TMEM60, TMSB10, TNFSF13, TNFSF13B, TPPP, TPT1, TRAPPC2L, TREM1, TRIR, TSC22D1, TSPAN8, TYROBP, UBA52, UBC, UBL3, UQCC2, UQCRQ, USF2, VASP, VPS26A, WIPI1, WWP1, YIF1B, ZFHX3, ZFP36, ZFP36L2, ZNF385A

Column: Table_4.xlsx-Feuil1-Unnamed_5
Caption: the dogs. All DEGs identified in each cluster compared to others are displayed in **Supplementary Table 4**  Click here for additional data file
Genes (266): ABCD4, ABI3, ACAP1, ACSF2, ACTB, ACTN1, ADAM28, ADAM8, ADAM9, ADGRF5, AIF1, AK8, AKAP11, ANGPTL4, AOAH, APOBR, ARL6IP6, ARRDC3, ARRDC4, ARSB, ARSG, ASPM, ATG7, ATP11A, ATP6V1A, ATP6V1B2, ATP6V1F, ATP8A1, AXIN2, BATF3, BAZ1A, BCL11A, BHLHE40, BHLHE41, BIRC3, BLOC1S6, BLVRB, BPI, C1QA, C1QB, CALML4, CAMK1, CAPS, CCDC88A, CCDC90B, CCL5, CD163, CD40, CD63, CD69, CDKN1A, CEMIP2, CFD, CHCT1, CLEC12A, CLEC2D, CLEC5A, CLPTM1L, CMBL, CORO1A, COXFA4L3, CRIP1, CST3, CSTB, CTSD, CTSS, CXCL8, CYFIP2, DAB2, DAPK1, DDIT3, DDIT4, DDX60, DHRS7, DNAJA1, DNAJB13, DOCK8, DUSP1, DUSP6, DUT, DYNLL1, EDEM1, EEA1, EGR1, EHD4, EIF5A2, ETS1, EXOC4, FBP1, FGD2, FILIP1L, FN1, FOS, FSTL1, FTH1, FUCA1, FXYD1, GABBR1, GADD45A, GGH, GIMAP7, GLRX, GPR155, GPR171, GPX1, GRN, GSAP, GSN, HACD1, HERPUD1, HIP1, HK3, HM13, HMGB2, HMGCR, HSP90AA1, HSPB1, IDNK, IFI44L, IL10, IL18, IL18BP, IL1RN, INCENP, IRF4, ISCA1, ISG20, ITGB7, JAG1, JAML, JCHAIN, KIT, KMO, KRT19, KYNU, LCP1, LDLR, LGALS1, LGALS3, LGALS9, LIPA, LMNA, LPAR3, LPAR6, LRMDA, LRRK2, LSP1, LTA4H, LY96, LYZ, MARCO, MBOAT7, MEF2C, MGAT4B, MGLL, MITF, MMD, MNDA, MOSPD2, MT1X, MT2A, MTMR4, NAGA, NAPSA, NEDD4, NENF, NFATC2, NFKBIA, OAZ3, ODF2, P4HA1, PCK2, PDCD1LG2, PDLIM1, PDXK, PEPD, PFKFB2, PFKFB3, PFKP, PIK3AP1, PIKFYVE, PLD3, PLD4, PPARD, PPARG, PPIB, PRDX6, PRSS22, PSMD14, PSME2, PSTPIP2, PTBP1, PTH2, RBP4, RFX2, RGS1, RGS18, RGS2, RPS6KA4, RRBP1, S100A4, SAMSN1, SCD, SCGB1A1, SELPLG, SEMA7A, SERPINB10, SERPINB8, SERPINB9, SFTPC, SGMS1, SGO2, SH3BP1, SLC38A1, SLC46A3, SNTN, SNX10, SNX3, SNX8, SPNS1, SPP1, SQLE, STAT1, STING1, STMN1, STOM, SULT1C4, SYNE1, TASOR, TBC1D2, TBC1D4, TBL3, TBXAS1, TCF4, TCIRG1, TENT5A, TFEC, TFF1, TFF3, TGFBR2, THEMIS2, TKT, TLE3, TMEM37, TMEM86A, TMSB10, TNFRSF25, TPP2, TPPP, TSTD1, TUBA1B, TUBB4B, TYROBP, UBC, UGCG, UNC119, UROD, USP12, VPS50, WDFY3, WDFY4, WFDC2, XAF1, ZEB2, ZFP36L2, ZNF385A

Column: Table_4.xlsx-Feuil1-Unnamed_10
Caption: the dogs. All DEGs identified in each cluster compared to others are displayed in **Supplementary Table 4**  Click here for additional data file
Genes (121): ACSF2, ACTB, ADAM8, ADGRE3, ADGRF5, ADIPOR2, AHNAK, AIF1, ANGPTL4, ANXA5, AOAH, APOC1, APP, ARSG, ATF4, B3GNT7, BEX4, BLVRB, BPI, CALML4, CAVIN1, CCL2, CCL3, CCL4, CCL8, CCSER1, CD36, CD63, CD68, CD9, CDKN1A, CLU, COXFA4L3, CRIP1, CSF2RB, CST3, CTNNAL1, CTSB, CTSD, CXCL14, CXCL8, CYBA, DAB2, DHRS4, DHRS7, DNASE2, DRAM2, DUSP6, FGF1, FN1, FOLH1, FOLR2, FSTL1, FTL, FUCA1, GLRX, GPNMB, HAVCR1, HMGN2, HPCAL1, HPCAL4, HSPH1, IDS, IL10, IL18BP, IL1RN, LGALSL, LIMA1, LMNA, LYZ, MAD2L2, MAN1A1, MAPK1, MAPK13, MARCO, MBOAT7, MCUB, ME1, MEF2C, MGST1, MMD, MMP12, MT1X, MYBPC2, NCF4, NIBAN1, OAZ3, PDLIM1, PEPD, PFKFB3, PPARG, PRKX, PSTPIP2, PTH2, RDH16, RGS1, RGS10, RUNX3, S100P, SAT1, SCEL, SCGB1A1, SERPINB10, SESN1, SFTPC, SGMS1, SKAP2, SLAMF9, SLC4A7, SPP1, SRI, SYNE1, TASOR, TIAM1, TIMP1, TKT, TMSB10, TREM2, TSPAN8, VIM, ZFP36

Column: Table_4.xlsx-Feuil1-Unnamed_15
Caption: the dogs. All DEGs identified in each cluster compared to others are displayed in **Supplementary Table 4**  Click here for additional data file
Genes (187): A2M, ACAT2, ACSF2, AKR1A1, ANXA1, ANXA2, ANXA5, AOAH, AP1S2, AP2A2, APLP2, APOE, ARSG, ATF4, ATOX1, ATP5MC1, ATP6AP1, ATP6V1B2, BATF3, BLVRB, BPI, C1QB, C1QC, C3, C5AR1, C7orf57, CAPG, CASP4, CCL5, CCT5, CCT8, CD163, CD36, CD5L, CD63, CD68, CD74, CD9, CEMIP2, CFD, CFP, CIAO2A, CLU, CMBL, COXFA4L3, CREG1, CRIP1, CTNNB1, CTSA, CTSC, CTSD, CTSH, CTSS, CYBA, CYBB, DDX39A, DHDH, DNAJA1, DNASE2, DPP7, DRAM2, DUSP6, EEF1A1, EMP3, EPRS1, F5, FBLN2, FCGRT, FDPS, FGD2, FOLH1, FOLR2, FTH1, FUCA1, GLRX, GNG11, GPD1, GPNMB, GPX1, GRN, GUSB, HAT1, HEBP1, HERPUD1, HEXB, HM13, HMGN2, HMOX1, HSD17B12, HSP90AA1, HSP90B1, HSPA5, HSPB1, ICAM1, IFI30, ISCA1, LAMP2, LCP1, LDHB, LGALS1, LGALS3, LIPA, LMAN1, LMNA, LRP1, LSP1, LTA4H, MAMDC2, MARCO, MDH1, MGAT4B, MGST3, MNDA, MTMR4, MYBPC2, NANS, NCF4, NFATC2, NINJ1, OAS1, OAS2, OAZ3, PCCB, PDIA4, PDXK, PFKP, PGD, PLA2G7, PLBD1, PLD3, PLIN2, PLOD3, PMEPA1, POR, PPARG, PPIB, PRDX1, PSAP, PSMB5, PSMC2, PSMD1, PSMD14, PSTPIP2, PTGR1, RDH16, RGS10, RPN2, S100P, SAT1, SCPEP1, SEC11C, SEC61B, SEPTIN11, SERPINA1, SFTPC, SH3BP1, SLC25A5, SLC29A1, SLC39A14, SLC43A3, SLC4A7, SMPDL3A, SORT1, SYNE2, TASOR, TBXAS1, TCIRG1, TCP1, TGFBI, TIMP1, TKT, TLR8, TMED5, TMSB10, TPPP, TSPAN8, TUBB2A, TUBB4B, TYROBP, UBB, UBC, UROD, VIM, VMA21, WIPI1, ZFP36, ZFP36L2

Column: Table_4.xlsx-Feuil1-Unnamed_20
Caption: the dogs. All DEGs identified in each cluster compared to others are displayed in **Supplementary Table 4**  Click here for additional data file
Genes (27): ATF4, BATF, BPI, CCL4, CCL5, CD2, CD3E, CD3G, CD96, CORO1A, CYBA, DHDH, ETS1, FYN, GABARAPL2, GZMB, ITGB7, ITM2C, LCK, NFATC2, NIBAN1, S100A4, SH2D2A, SPATS2L, TAPBPL, TYROBP, UROD

Column: Table_6.xlsx-Feuil1-Unnamed_5
Caption: WHWTs and WHWTs affected with CIPF in each Ma/Mo cluster was also assessed ( **Supplementary Table 6**)  Click here for additional data file
Genes (279): A2M, ABCD4, ACER2, ACSF2, ACSL1, ACSL4, ADAM19, ADAM9, ADGRF5, ADIPOR2, AEN, AGPAT3, AK8, AKAP11, AKR1A1, ALAS1, ALMS1, ANGPTL4, APLP2, APOBR, ASPM, ATAD2, ATP10A, ATP11A, ATP2B1, ATP8A1, AXIN2, B4GALT6, BAG2, BANK1, BAZ1A, BCAR3, BCO2, CAPS, CCDC88A, CCR5, CCR7, CCSER1, CCT5, CD163, CD36, CD38, CD3G, CD47, CD68, CD69, CD81, CDC42BPB, CENPW, CEP120, CHAF1A, CHN2, CIAO2A, CLEC2D, CLEC5A, CLU, COL15A1, COLGALT1, CRIP1, CSF1, CSF2RB, CSTB, CTNNB1, CTSD, CXCL14, CXCL8, CXCR4, CYBA, CYBB, CYFIP2, DAAM1, DAB2, DAPK1, DDX60, DENND5B, DHDH, DHRS7, DUSP4, DUSP6, EEF1A1, EFHC1, EFNB1, EHHADH, ERP29, ESAM, ETS1, EZH2, FDPS, FGF1, FGF10, FILIP1L, FN1, FNIP2, FOLH1, FOLR2, FSCN1, FSTL1, FTH1, FXYD1, GIMAP7, GLDN, GNG11, GNGT2, GPD1, GSAP, GSTM3, GZMB, HEBP1, HIP1, HK3, HMGN2, HPSE, HSP90AA1, HSPA5, HSPH1, HYOU1, ICOS, IDO1, IFI30, IFIT2, IL10, IL15, IL4I1, IRF1, IRS2, ITM2B, JCHAIN, KLRD1, KMO, KNTC1, KRT19, KYNU, LAG3, LAMP2, LFNG, LGALSL, LIMA1, LIMCH1, LIPA, LMO4, LPAR3, LPAR6, LPCAT1, LPGAT1, LRP1, LRRC19, LTA4H, LY96, M6PR, MAPK13, MDH1, ME1, MGLL, MID1, MITF, MMD, MOB3B, MSR1, MT1X, MT2A, MUC20, MYBPC2, MYLIP, MYO5A, NAPSA, NDRG1, NINJ1, NLRP3, NPAS1, NPC2, NR1H3, NRP2, NUAK1, PCBD2, PCK2, PDCD1LG2, PDK4, PDXK, PECAM1, PFKFB2, PHF10, PHLPP2, PIK3AP1, PIKFYVE, PLAC8, PLAU, PLD3, PNPLA2, POR, PPARG, PRDM1, PRSS22, PSEN2, PSTPIP2, PTGFRN, PTGR1, PTH2, PXDC1, RAB10, RAB9A, RAP2A, RAPGEF2, RASAL2, RBM47, RDH16, RGS10, RGS2, RNASEK, RND3, RRBP1, RUNX2, RXRA, RYR2, S100A4, S100P, SAMD9L, SAMHD1, SCEL, SCGB1A1, SEC11C, SGPL1, SH2D4A, SHFL, SIPA1L2, SLC20A1, SLC25A26, SLC29A1, SLC30A1, SLC6A6, SLCO2B1, SMG9, SNTB1, SNTN, SPA17, SPNS1, SPP1, SREBF1, STING1, STK38L, STX2, SULT1C4, SUSD6, SYNE1, SYNE2, TASOR, TBL3, TBXAS1, TCF4, TENM3, TENT5A, TFF1, TFF3, THEMIS2, THY1, TKT, TMEM61, TMEM86A, TNFSF13, TNFSF9, TNIP2, TRIB1, TRIM34, TRMT9B, TTC38, TUBB2A, TUBB4B, TXNRD1, TYROBP, UBB, UBE2C, UNC45B, VCAN, VEGFC, VIM, WDFY3, WDFY4, ZCCHC7, ZNF296, ZYX

Column: Table_6.xlsx-Feuil1-Unnamed_10
Caption: WHWTs and WHWTs affected with CIPF in each Ma/Mo cluster was also assessed ( **Supplementary Table 6**)  Click here for additional data file
Genes (9): A2M, CCL4, HLA-DRB1, MT1X, MT2A, NIBAN1, NRP2, SLC39A14, TPP2

Column: Table_6.xlsx-Feuil1-Unnamed_15
Caption: WHWTs and WHWTs affected with CIPF in each Ma/Mo cluster was also assessed ( **Supplementary Table 6**)  Click here for additional data file
Genes (29): C3, CCDC47, CCSER1, CD82, CPNE3, CYB5R2, DHDH, DHODH, FLNB, GYPC, HEATR5A, HK3, IRS2, LRIF1, LRRC19, MT1X, MYOF, PFKFB3, PMM1, PTH2, RENBP, RGS1, SLC39A14, SPP1, SUOX, SYNE2, TENT5A, TFRC, WFDC2

Column: Table_6.xlsx-Feuil1-Unnamed_20
Caption: WHWTs and WHWTs affected with CIPF in each Ma/Mo cluster was also assessed ( **Supplementary Table 6**)  Click here for additional data file
Genes (5): ADAM28, AKAP11, DMAC2, HTRA1, NEDD9

Column: Table_3.xlsx-Feuil1-Supplementary_Table_3_Average_expression_of_all_genes_in_macrophages_monocytes_clusters
Caption: expression of all the genes expressed by each Ma/Mo cluster can be found in **Supplementary Table 3**  Click here for additional data file
Genes (1666): A2M, ABCA1, ABCA9, ABCC4, ABCD4, ABCG2, ABHD6, ABI3, ABITRAM, ABLIM1, ACADM, ACAP1, ACAT2, ACER2, ACER3, ACOT7, ACP5, ACSF2, ACSL1, ACSL4, ACSS3, ACTB, ACTG1, ACTN1, ACVRL1, ADAM19, ADAM28, ADAM8, ADAM9, ADAMTS19, ADAP2, ADGRB2, ADGRE1, ADGRE3, ADGRF5, ADGRG5, ADGRV1, ADH4, ADIPOR2, ADM, ADORA2A, ADORA3, AEN, AGA, AGER, AGFG2, AGPAT3, AGR2, AHNAK, AIF1, AK1, AK8, AKAP11, AKAP4, AKR1A1, AKT1, ALAS1, ALCAM, ALDOC, ALMS1, ALOX5AP, AMDHD1, ANGPTL4, ANKRD22, ANKRD50, ANKRD6, ANLN, ANP32B, ANP32E, ANPEP, ANXA1, ANXA2, ANXA4, ANXA5, AOAH, AP1S2, AP1S3, AP2A2, AP3M2, APEX1, APLP2, APOBR, APOC1, APOE, APP, AQP3, ARAP2, AREG, ARFGAP3, ARG2, ARHGAP6, ARHGEF12, ARHGEF19, ARHGEF3, ARHGEF40, ARHGEF7, ARL4A, ARL6IP6, ARPC5L, ARRDC3, ARRDC4, ARSB, ARSG, ARSJ, ASAH1, ASAP1, ASB1, ASPM, ASRGL1, ATAD2, ATAD5, ATF3, ATF4, ATG7, ATOX1, ATP10A, ATP11A, ATP1B1, ATP2B1, ATP5F1D, ATP5MC1, ATP6AP1, ATP6AP2, ATP6V0B, ATP6V1A, ATP6V1B2, ATP6V1F, ATP8A1, ATP8B2, AURKA, AURKB, AXIN2, B3GNT7, B4GALT4, B4GALT5, B4GALT6, BACH1, BAG2, BAMBI, BANK1, BARD1, BASP1, BATF, BATF3, BAZ1A, BCAR3, BCAS4, BCL11A, BCL2, BCL2L11, BCL7A, BCL9, BCO2, BEX4, BHLHE40, BHLHE41, BIRC3, BIRC5, BLM, BLOC1S6, BLVRA, BLVRB, BMF, BMP4, BPI, BPIFB1, BRCA1, BRCA2, BRI3, BST2, BTG2, BTLA, BUB1B, BZW2, C19orf38, C1QA, C1QB, C1QC, C1QTNF6, C2CD2L, C3, C4BPB, C5, C5AR1, C7orf57, CA2, CADM1, CALD1, CALML4, CALR, CAMK1, CAMK2D, CAMTA1, CAP2, CAPG, CAPRIN1, CAPS, CARD19, CASP3, CASP4, CAT, CAVIN1, CBFA2T3, CBLN3, CBR3, CBX5, CCDC146, CCDC171, CCDC184, CCDC34, CCDC47, CCDC50, CCDC77, CCDC88A, CCDC90B, CCL14, CCL17, CCL2, CCL22, CCL3, CCL4, CCL5, CCL8, CCNB2, CCND1, CCND2, CCNE2, CCNG2, CCR5, CCR6, CCR7, CCRL2, CCSAP, CCSER1, CCT5, CCT8, CD151, CD163, CD19, CD1D, CD1E, CD2, CD209, CD274, CD36, CD38, CD3D, CD3E, CD3G, CD40, CD40LG, CD47, CD52, CD5L, CD63, CD68, CD69, CD7, CD70, CD74, CD80, CD81, CD82, CD83, CD86, CD8A, CD9, CD96, CDC20, CDC42BPB, CDC42SE2, CDC45, CDC6, CDC7, CDCA3, CDCA7L, CDCA8, CDK1, CDK5RAP2, CDKL2, CDKN1A, CDKN2B, CDKN2C, CDKN3, CDO1, CDON, CDS1, CELF2, CEMIP2, CENPE, CENPH, CENPL, CENPN, CENPP, CENPU, CENPW, CEP120, CEP250, CEP83, CEP89, CERS4, CES1, CFAP119, CFAP210, CFD, CFI, CFP, CHAC1, CHAF1A, CHCT1, CHEK1, CHI3L1, CHKA, CHN2, CHPT1, CIAO2A, CIT, CKAP2, CKS2, CLCA1, CLDN1, CLDN18, CLDN7, CLEC12A, CLEC2D, CLEC5A, CLIC2, CLN5, CLN8, CLPTM1, CLPTM1L, CLSPN, CLU, CMA1, CMBL, CNN3, CNTLN, COG4, COL15A1, COLGALT1, COMT, COMTD1, COPRS, COQ10A, CORO1A, COX7A1, COXFA4L3, CPNE3, CREB3L1, CREG1, CRELD2, CREM, CRIM1, CRIP1, CRPPA, CRTAM, CRYAB, CRYL1, CSF1, CSF2RA, CSF2RB, CSF3R, CSGALNACT1, CSNK1G3, CSRP1, CST3, CST6, CST7, CSTB, CTLA4, CTNNAL1, CTNNB1, CTSA, CTSB, CTSC, CTSD, CTSH, CTSS, CTSW, CTTN, CTTNBP2NL, CX3CR1, CXCL10, CXCL14, CXCL8, CXCR4, CYB561, CYB561A3, CYB5R2, CYBA, CYBB, CYBRD1, CYFIP2, CYLD, CYP1B1, CYP27B1, CYP2S1, CYP51A1, CYRIA, CYSLTR2, DAAM1, DAB2, DAPK1, DBF4, DBNDD2, DCK, DCLRE1B, DCTN6, DCXR, DDB2, DDIT3, DDIT4, DDX10, DDX28, DDX39A, DDX60, DENND10, DENND5B, DEPDC1, DEPDC1B, DEPDC7, DERA, DERL3, DGAT1, DGAT2, DHDH, DHODH, DHRS4, DHRS7, DHRSX, DIAPH3, DIPK1A, DLC1, DLGAP5, DMAC2, DNAJA1, DNAJA4, DNAJB1, DNAJB13, DNASE2, DNMT1, DNPH1, DOCK8, DOCK9, DPCD, DPP4, DPP7, DRAM2, DRC12, DRC9, DSG2, DSN1, DST, DSTN, DTHD1, DUSP1, DUSP10, DUSP22, DUSP4, DUSP5, DUSP6, DUT, DYNC1I1, DYNLL1, DYRK3, E2F5, E2F8, EAF2, EBI3, ECE1, ECM2, ECRG4, ECT2, EDEM1, EDN1, EEA1, EEF1A1, EFHC1, EFHC2, EFNB1, EGFL7, EGR1, EHD4, EHHADH, EIF2B2, EIF3E, EIF3L, EIF4ENIF1, EIF5A2, ELF3, ELL2, EMB, EMP1, EMP2, EMP3, ENO2, ENOX1, ENPP1, ENPP2, ENPP3, EPB41L1, EPB41L3, EPCAM, EPRS1, ERBB2, ERP29, ESAM, ESCO2, ESRP1, ETFDH, ETS1, ETS2, ETV3, ETV5, ETV7, EVI5, EXOC4, EXPH5, EZH2, EZR, F5, FABP3, FADS1, FAM107A, FAM111B, FAM114A1, FAM135A, FAM149A, FAM171B, FAM185A, FAM20C, FAM227B, FAM234B, FAM3D, FANCD2, FASLG, FBLN2, FBP1, FBP2, FBXO27, FBXO5, FCER1A, FCER1G, FCER2, FCGR1A, FCGRT, FCMR, FCRLA, FDFT1, FDPS, FES, FGD2, FGD4, FGF1, FGF10, FGF9, FHL1, FHL3, FILIP1L, FKBP11, FLNB, FLT3, FMNL2, FN1, FNBP1, FNIP2, FOLH1, FOLR2, FOS, FOSB, FOXP4, FRMD6, FRRS1, FSCN1, FSTL1, FTH1, FTL, FUCA1, FUOM, FUS, FUT7, FUT8, FXYD1, FXYD6, FYN, GABARAPL2, GABBR1, GADD45A, GADD45B, GALK1, GALNT1, GALNT18, GALNT3, GAS2L1, GATA3, GBP5, GBP6, GCA, GCAT, GCSAM, GGH, GIMAP4, GIMAP7, GINS4, GLDN, GLIPR1, GLRX, GM2A, GMNN, GMPPB, GNG11, GNG12, GNG4, GNG5, GNGT2, GOLM1, GOLM2, GP9, GPAM, GPAT3, GPATCH1, GPD1, GPNMB, GPR155, GPR171, GPR183, GPR84, GPX1, GPX2, GRAP2, GRINA, GRK3, GRK5, GRN, GSAP, GSG1L, GSN, GSTM3, GTF3C4, GTSE1, GUSB, GYPC, GZMA, GZMB, GZMK, H1-2, H2AC20, H2AJ, HACD1, HACD2, HACD4, HADH, HAS2, HAT1, HAUS8, HAVCR1, HBEGF, HCK, HEATR5A, HEBP1, HEBP2, HECTD2, HELLS, HERPUD1, HEXB, HEY1, HGF, HIP1, HJURP, HK2, HK3, HLA-DRB1, HLF, HM13, HMGA1, HMGB2, HMGB3, HMGCR, HMGN2, HMGN3, HMMR, HMOX1, HNRNPDL, HOMER3, HOOK2, HOXB7, HPCAL1, HPCAL4, HPN, HPSE, HR, HRH4, HSD17B12, HSH2D, HSP90AA1, HSP90B1, HSPA5, HSPB1, HSPB8, HSPH1, HTRA1, HVCN1, HYAL1, HYAL3, HYOU1, ICAM1, ICOS, IDH2, IDNK, IDO1, IDS, IFI30, IFI44, IFI44L, IFIH1, IFIT1, IFIT2, IFNLR1, IGF2R, IGFBP4, IGFBP6, IGFLR1, IGSF6, IKZF4, IL10, IL12RB2, IL15, IL17RC, IL18, IL18BP, IL18RAP, IL1A, IL1B, IL1R2, IL1RN, IL21R, IL22RA2, IL27, IL2RA, IL2RB, IL2RG, IL33R, IL4I1, IL6ST, IL7R, IMPACT, IMPDH2, INCENP, ING2, INHBA, INSIG1, IPO11, IQCJ-SCHIP1, IQGAP3, IRF1, IRF4, IRF8, IRS2, ISCA1, ISG15, ISG20, ISYNA1, ITGA4, ITGA5, ITGA6, ITGAM, ITGAV, ITGAX, ITGB1, ITGB5, ITGB7, ITK, ITM2B, ITM2C, ITPK1, IVD, JAG1, JAK3, JAML, JCHAIN, JPT1, JUN, KARS1, KCNK13, KCNK2, KCNK6, KCTD1, KDELR3, KDSR, KIF11, KIF14, KIF15, KIF18A, KIF20B, KIF22, KIF23, KIF2C, KIF5C, KIFC1, KIT, KITLG, KLF11, KLF3, KLF5, KLHDC1, KLHL8, KLRB1, KLRD1, KLRG1, KLRK1, KMO, KNL1, KNTC1, KRT19, KYNU, L3MBTL1, LAD1, LAG3, LAMP1, LAMP2, LAP3, LAPTM4A, LATS2, LBH, LCAT, LCK, LCN2, LCP1, LDHB, LDLR, LDLRAD3, LDLRAP1, LEF1, LFNG, LGALS1, LGALS3, LGALS9, LGALSL, LIMA1, LIMCH1, LIPA, LMAN1, LMNA, LMNB1, LMO1, LMO4, LMO7, LMTK2, LOXL1, LPAR3, LPAR6, LPCAT1, LPCAT4, LPGAT1, LPIN2, LRG1, LRIF1, LRIG1, LRMDA, LRP1, LRPPRC, LRRC1, LRRC19, LRRC75B, LRRFIP2, LRRK1, LRRK2, LSP1, LSR, LTA4H, LTB, LTBP1, LTF, LURAP1L, LY86, LY96, LYZ, M6PR, MACO1, MAD2L2, MAFF, MAGED2, MAGI3, MAGIX, MAMDC2, MAMLD1, MAN1A1, MANF, MAP2, MAPK1, MAPK13, MAPK15, MAPK8IP3, MARCO, MASTL, MATK, MBNL2, MBOAT7, MCCC1, MCM2, MCM3, MCM4, MCM5, MCM6, MCOLN3, MCU, MCUB, MDH1, ME1, ME2, MEF2C, MELK, MET, METTL18, MFHAS1, MFSD6, MGARP, MGAT4B, MGLL, MGST1, MGST3, MICAL2, MICALL2, MID1, MID2, MIIP, MILR1, MIPOL1, MIS18A, MIS18BP1, MISO1, MITF, MLEC, MLF1, MLLT3, MMD, MMP12, MMP14, MMP2, MND1, MNDA, MNMIP1, MOB3B, MORF4L2, MOSPD2, MPP7, MRC1, MRC2, MRPL17, MS4A2, MS4A7, MSR1, MSRB3, MT1X, MT2A, MTERF3, MTFR2, MTMR4, MUC20, MUC5B, MX1, MX2, MXD1, MXI1, MYBL1, MYBPC2, MYCBP, MYCT1, MYL9, MYLIP, MYO1B, MYO1C, MYO1E, MYO5A, MYO5C, MYO6, MYOF, MZB1, NAA16, NAA25, NAGA, NAMPT, NANS, NAPSA, NAXE, NCALD, NCAPD2, NCAPD3, NCAPG, NCAPG2, NCAPH, NCF4, NCOR2, NCR3, NDC80, NDRG1, NECTIN1, NECTIN2, NEDD4, NEDD9, NEK2, NEMP2, NENF, NEURL3, NFATC2, NFE2, NFKB1, NFKBIA, NFKBIZ, NIBAN1, NICOL1, NINJ1, NINL, NIPAL2, NLRP3, NOL8, NOPCHAP1, NOXA1, NPAS1, NPC2, NPL, NQO2, NR1H3, NR4A1, NR4A2, NRG1, NRL, NRP2, NRXN2, NSD2, NSUN5, NT5DC2, NTN4, NUAK1, NUCKS1, NUDT1, NUDT14, NUF2, NUP210, NUPR1, NUSAP1, OAS1, OAS2, OAZ3, OCIAD2, ODF2, OGFRL1, OLR1, OOEP, ORC6, OSER1, OSM, P2RX4, P2RY14, P4HA1, PABIR1, PACSIN1, PACSIN2, PADI2, PAFAH1B3, PAK1, PALLD, PAM, PANX1, PAQR8, PARD3B, PARP1, PARP14, PARP2, PARP3, PARPBP, PBX3, PCBD2, PCCB, PCK2, PCNA, PCYOX1, PDCD1LG2, PDCD6, PDE4A, PDE4B, PDE7B, PDGFA, PDGFB, PDIA4, PDK4, PDLIM1, PDLIM4, PDPK1, PDPN, PDXK, PECAM1, PEMT, PEPD, PERP, PFKFB2, PFKFB3, PFKP, PGD, PGP, PGS1, PHACTR1, PHF10, PHF19, PHLPP1, PHLPP2, PI3, PIK3AP1, PIKFYVE, PIR, PKIB, PLA2G15, PLA2G4A, PLA2G7, PLA2R1, PLAC8, PLAU, PLBD1, PLCB1, PLCB4, PLD3, PLD4, PLEK2, PLEKHA5, PLGRKT, PLIN2, PLK4, PLOD2, PLOD3, PMEPA1, PMM1, PMP22, PNPLA2, POC1A, PODNL1, POLA1, POLA2, PON2, POR, POU2AF1, PPARD, PPARG, PPFIBP1, PPIB, PPIC, PPM1H, PPM1J, PPM1N, PPP1R13L, PPP1R16B, PPP1R9A, PRC1, PRDM1, PRDM15, PRDX1, PRDX2, PRDX4, PRDX6, PRKCB, PRKCH, PRKCI, PRKX, PRRG2, PRSS22, PRSS57, PRUNE2, PRXL2B, PSAP, PSCA, PSEN2, PSMB5, PSMC2, PSMD1, PSMD14, PSME2, PSTPIP2, PTBP1, PTGDR, PTGFRN, PTGR1, PTGS1, PTH2, PTPN21, PTPN4, PTPRK, PUS1, PUS7, PWP1, PXDC1, RAB10, RAB11FIP5, RAB20, RAB27A, RAB29, RAB3IL1, RAB5A, RAB8B, RAB9A, RACGAP1, RAD18, RAD21, RAD51, RAD51AP1, RALA, RANBP1, RANBP10, RAP2A, RAPGEF2, RARRES2, RASAL2, RASGEF1B, RASGRP1, RASGRP2, RASSF4, RBBP8, RBM20, RBM47, RBP4, RCAN1, RCAN2, RCC1, RCL1, RDH16, REEP3, REL, REM1, RENBP, RETN, RFC4, RFTN1, RFX2, RGL1, RGS1, RGS10, RGS18, RGS19, RGS2, RHBG, RHOU, RIGI, RIN2, RNASEH2B, RNASEH2C, RNASEK, RND1, RND3, RORA, RPA3, RPN2, RPS6KA4, RRAD, RRAGD, RRBP1, RREB1, RRM1, RSAD2, RTL5, RUNX2, RUNX3, RXFP1, RXRA, RYR1, RYR2, S100A12, S100A13, S100A16, S100A2, S100A4, S100A8, S100P, SACK1D, SAMD1, SAMD9L, SAMHD1, SAMSN1, SAT1, SAT2, SCARB2, SCD, SCEL, SCG3, SCG5, SCGB1A1, SCLT1, SCPEP1, SCTR, SDC1, SDC2, SDC3, SDC4, SDF2L1, SDR42E1, SEC11C, SEC14L4, SEC61B, SELENBP1, SELL, SELP, SELPLG, SEMA4A, SEMA6C, SEMA7A, SEPTIN11, SERINC2, SERPINA1, SERPINB1, SERPINB10, SERPINB2, SERPINB6, SERPINB8, SERPINB9, SERPINE2, SERPING1, SERPINI1, SESN1, SETD3, SFMBT2, SFTPC, SFTPD, SGK1, SGMS1, SGO1, SGO2, SGPL1, SGSM2, SH2D1A, SH2D2A, SH2D4A, SH3BGRL, SH3BP1, SH3YL1, SHC4, SHCBP1, SHFL, SHISA2, SHROOM1, SHTN1, SINHCAF, SIPA1L2, SKA2, SKAP1, SKAP2, SLA2, SLAMF7, SLAMF9, SLC11A1, SLC15A2, SLC16A6, SLC16A9, SLC19A2, SLC1A4, SLC20A1, SLC25A21, SLC25A26, SLC25A5, SLC29A1, SLC2A1, SLC2A5, SLC30A1, SLC31A1, SLC35B1, SLC35F2, SLC35H1, SLC37A2, SLC38A1, SLC39A10, SLC39A14, SLC39A8, SLC40A1, SLC43A3, SLC46A2, SLC46A3, SLC4A11, SLC4A7, SLC6A6, SLC7A5, SLC7A7, SLC8A1, SLCO2B1, SLCO3A1, SLCO4C1, SLMAP, SLPI, SLURP1, SMC2, SMC4, SMG9, SMIM33, SMPDL3A, SNTB1, SNTN, SNUPN, SNX10, SNX2, SNX22, SNX3, SNX7, SNX8, SORD, SORT1, SOX5, SPA17, SPACA6, SPATS2, SPATS2L, SPC24, SPC25, SPCS3, SPDL1, SPECC1, SPHK1, SPI1, SPINT2, SPNS1, SPOCK2, SPP1, SPR, SPTBN1, SQLE, SRC, SRD5A1, SREBF1, SRGAP3, SRGN, SRI, SRM, SSBP3, SSX2IP, ST14, STAB1, STAT1, STING1, STK38L, STMN1, STN1, STOM, STX2, STXBP5, STXBP6, SUCNR1, SULT1A1, SULT1C4, SUMF1, SUOX, SUSD6, SUV39H1, SWAP70, SWT1, SYNE1, SYNE2, SYTL1, SYTL2, SYTL3, SYTL4, TACC2, TAF4B, TAGAP, TAPBPL, TASOR, TBC1D2, TBC1D4, TBC1D9, TBL3, TBXAS1, TCEA3, TCEANC, TCF4, TCF7L2, TCIRG1, TCP1, TEAD2, TENM3, TENT5A, TESC, TESPA1, TEX9, TFDP2, TFEC, TFF1, TFF3, TFPI, TFRC, TGFB2, TGFBI, TGFBR2, TGFBR3, TGIF2, THEMIS2, THY1, TIAM1, TIMP1, TIPE1, TIPIN, TJP2, TJP3, TK1, TKT, TLE3, TLR2, TLR3, TLR4, TLR7, TLR8, TM6SF1, TM7SF2, TMED5, TMED7, TMEM106A, TMEM144, TMEM150B, TMEM156, TMEM165, TMEM176A, TMEM176B, TMEM177, TMEM236, TMEM37, TMEM40, TMEM61, TMEM71, TMEM86A, TMEM97, TMPO, TMSB10, TMT1A, TNFAIP3, TNFRSF13B, TNFRSF17, TNFRSF18, TNFRSF25, TNFRSF4, TNFRSF6B, TNFSF10, TNFSF13, TNFSF9, TNIP2, TNIP3, TNNI2, TOP2A, TOP3B, TOX, TP53I3, TPM2, TPM4, TPP2, TPPP, TPX2, TRABD2A, TRAF3IP3, TRANK1, TRAPPC6A, TRAT1, TREM1, TREM2, TRERF1, TRIB1, TRIB2, TRIB3, TRIM34, TRIM36, TRIM46, TRIM47, TRIP13, TRIP6, TRMT9B, TROAP, TRPM4, TRPS1, TSC22D1, TSEN2, TSKS, TSPAN1, TSPAN12, TSPAN13, TSPAN6, TSPAN8, TSPYL2, TST, TSTD1, TTC38, TTLL5, TUBA1B, TUBA1C, TUBA4A, TUBA8, TUBB2A, TUBB4B, TXNDC5, TXNRD1, TYMS, TYROBP, UBB, UBC, UBE2C, UBE2D1, UBE2L6, UBE2S, UBE2T, UCHL1, UGCG, UHRF1, UNC119, UNC45B, UNC5B, UNC93B1, UROD, USP1, USP12, VAC14, VCAN, VDR, VEGFA, VEGFC, VIM, VMA21, VPS50, VTA1, VWA5A, WARS2, WBP1L, WDFY3, WDFY4, WDR35, WDR43, WDR76, WFDC2, WIPI1, WLS, WNT10B, XAF1, XG, XPO4, YBX3, YES1, YIF1B, YWHAH, ZAP70, ZBTB16, ZBTB43, ZCCHC7, ZCWPW1, ZDHHC20, ZDHHC3, ZDHHC7, ZEB1, ZEB2, ZFAND2A, ZFAT, ZFP36, ZFP36L2, ZFP64, ZFYVE16, ZNF182, ZNF296, ZNF365, ZNF366, ZNF385A, ZNF503, ZNF621, ZNF624, ZNF683, ZNF862, ZNRF1, ZW10, ZYG11B, ZYX
